Paper: PMC12581667
Gene lists read by software from the paper's tables and supplementary files (Rummagene). Names were converted to human gene symbols, whatever the organism studied; row order is not kept.

Column: jciinsight-10-188637-s125.pdf-1-human
Genes (5): CPT1A, FASN, HMGCR, LDLR, SREBF2
